Paper: PMC11602490
Source: Rummagene, which extracts columns of genes from supplementary tables. Genes are given as human symbols even where the study used another organism, and not in the table's order.

Column: fimmu-15-1468810.nxml-Table_1-Unnamed_1
Genes (11): CCL13, CCL2, CCL7, CCL8, CXCL10, CXCL11, IL2, IL27, IL4, IL6, IL7

Column: fimmu-15-1468810.nxml-Table_1-Unnamed_2
Genes (9): EGF, FLT3LG, HGF, IL10, IL13, IL15, IL17C, IL17F, IL18

Column: Table2.docx-0-Protein
Genes (15): CCL19, CCL2, CCL7, CCL8, CXCL10, CXCL11, EGF, HGF, IL17F, IL2, IL6, IL7, MMP12, OSM, TNFSF12

Column: Table2.docx-0-Gene
Genes (23): CCL19, CCL2, CCL3, CCL4, CCL7, CCL8, COL18A1, CSF2, CXCL10, CXCL11, CXCL8, EGF, HGF, IL17F, IL1B, IL2, IL6, IL7, MMP12, MYDGF, OLR1, OSM, TNFSF12
